Paper: PMC11142279 (part 3 of 6)
Gene lists read by software from the paper's tables and supplementary files (Rummagene). Names were converted to human gene symbols, whatever the organism studied; row order is not kept.

Column: media-7.xlsx-L2_3_Severe_vs_Control-Gene_name
Genes (175): ABLIM1, ADCY2, ADD3, ADGRB3, ADGRG1, ADGRL3, AGAP1, AGBL4, AHCYL1, AQP4, ARHGAP26, ARHGEF12, ASH1L, ASIC2, ATP1A2, ATP8A2, ATXN1, AUTS2, BCAS1, BCAS3, CACNA1A, CACNA1B, CACNA1C, CACNA2D3, CACNB2, CADM2, CCND3, CLDN11, CLDN5, CLIP2, CNTNAP2, CPEB3, CSMD1, CSRP1, CTNNA2, DIP2B, DLG1, DLG2, DLGAP2, DMD, DPP10, DSCAM, DST, DTNA, EFHD1, ELMO1, ERBIN, ERC2, FAM107A, FAM171A1, FGF14, FMN2, FMNL2, FOXP1, FRMD4A, FRMD5, FTL, GFAP, GJA1, GLUL, GPHN, GPM6B, GPRC5B, HIPK2, HLA-B, HLA-E, HSPB1, IFITM2, IFITM3, IGFBP7, IL1RAPL1, IQCJ-SCHIP1, ITPKB, JMJD1C, KAZN, KCNIP4, KCNMA1, KCNQ3, KCNQ5, KIAA0930, LAMP2, LARGE1, LRP1B, LRRC4C, LRRC7, LRRTM4, LSAMP, MACF1, MACROD2, MAGI1, MAGI2, MAP4K4, MBP, MGLL, MICAL3, MKLN1, MOBP, MT-ATP6, MT-ATP8, MT-CO1, MT-CO2, MT-CO3, MT-CYB, MT-ND1, MT-ND2, MT-ND3, MT-ND4, MT-ND4L, MT-ND5, MT-ND6, N4BP2L2, NALF1, NAV3, NCAM2, NCOA1, NDRG1, NDRG2, NEBL, NFIA, NFIC, NKAIN2, NLGN1, NPAS3, NRG3, OPCML, PCDH9, PDE4B, PDE4D, PDZD2, PHACTR1, PIP4K2A, PITPNC1, PLEC, PLEKHA5, PLEKHB1, PLP1, PPP2R2B, PRUNE2, PTPRD, PTPRG, PTPRK, PTPRT, QDPR, QKI, RABGAP1L, RALYL, RBFOX1, RERE, RIMS2, RORA, RPS29, RYR2, SASH1, SELENOP, SLC1A3, SLC38A2, SLC44A1, SMYD3, SNTG1, SORBS1, SPP1, SPTBN4, STXBP5L, TBC1D5, TENM2, TMT1A, TNRC6A, TNRC6B, TSC22D3, TSC22D4, TTLL7, UBE2E2, VIM, WWOX, ZBTB20

Column: media-7.xlsx-L2_3_Severe_vs_Moderate-Gene_name
Genes (196): ABLIM1, ACTN4, ADCY2, ADD3, ADGRB3, ADGRG1, ADGRL3, AGAP1, AGBL4, AHCYL1, AKAP6, ALDH2, ANKS1B, AQP4, ARHGAP26, ASH1L, ASIC2, ATP1A2, ATP1B2, ATP8A2, ATXN1, AUTS2, BCAS1, BCAS3, CACNA1A, CACNA1B, CACNA1C, CACNA2D3, CACNB2, CADM1, CADM2, CCND3, CELF1, CELF2, CHRM3, CLDN5, CLIP2, CNTNAP2, CPEB3, CSMD1, CST3, CTNNA2, DIP2B, DLG1, DLG2, DLGAP1, DLGAP2, DMD, DOCK4, DPP10, DSCAM, DST, DTNA, EIF4G3, ELAVL3, ELMO1, ERBB4, ERBIN, ERC2, FAM107A, FAM171A1, FGF12, FGF14, FLRT2, FMN2, FMNL2, FOXP1, FRMD4A, FRMD5, FRMPD4, FTL, GFAP, GJA1, GLUL, GPHN, GPM6B, GPRC5B, HFM1, HIPK2, HLA-E, HSPB1, IFITM2, IFITM3, IGFBP7, IL1RAPL1, IQCJ-SCHIP1, ITPKB, JMJD1C, KAZN, KCNIP4, KCNMA1, KCNQ3, KCNQ5, LARGE1, LRP1B, LRRC4C, LRRC7, LRRTM4, LSAMP, MACF1, MACROD2, MAGI1, MAGI2, MAP4K4, MARK3, MBP, METRN, MGLL, MICAL3, MKLN1, MLC1, MOBP, MT-ATP6, MT-ATP8, MT-CO1, MT-CO2, MT-CO3, MT-CYB, MT-ND1, MT-ND2, MT-ND3, MT-ND4, MT-ND4L, MT-ND5, MT-ND6, MT2A, N4BP2L2, NALF1, NAV3, NCAM2, NCOA1, NDRG2, NEBL, NFIA, NFIC, NKAIN2, NLGN1, NPAS3, NRG3, NRXN3, NTM, OPCML, PALM, PCDH9, PDE4B, PDE4D, PDZD2, PHACTR1, PIP4K2A, PITPNC1, PLCB1, PLEC, PLEKHA5, PPP2R2B, PRUNE2, PTPRD, PTPRG, PTPRT, QKI, R3HDM1, RABGAP1L, RALYL, RBFOX1, RERE, RGS7, RIMS2, ROBO2, RORA, RYR2, S100B, SASH1, SIK3, SIPA1L1, SLC1A2, SLC1A3, SLC44A1, SLCO5A1, SMYD3, SNTG1, SORBS1, SPTBN4, SRPK2, STXBP5L, TBC1D5, TCF4, TENM2, TMT1A, TNRC6A, TNRC6B, TNRC6C, TSC22D4, TUBB2B, UBE2E2, VIM, WWOX, ZBTB20

Column: media-7.xlsx-L4_Control_vs_Moderate-Gene_name
Genes (381): ABHD12, ABR, ACADVL, ACAP3, ACTG1, ACTN4, ACTR1A, ADAM11, ADAP1, ADCY1, ADCY2, ADD1, ADGRB2, ADGRB3, ADGRL1, ADGRL3, AGBL4, AGT, AHCYL1, AKAP8L, ALDH2, ALDOC, ANKS1B, APC2, APLP1, APOE, ARF1, ARF3, ARF5, ARHGDIA, ARNT2, ARPC4, ARPP19, ARPP21, ASIC2, ASPH, ATF4, ATL1, ATN1, ATP1A3, ATP2B2, ATP5IF1, ATP5MC2, ATP6V0E2, ATP6V1F, ATP6V1G2, BAIAP3, BEX2, BMPR2, BNIP3, BRWD1, BSCL2, BSG, BSN, C1orf115, C9orf78, CABP1, CACNA1A, CACNA2D1, CACNG8, CADM3, CALM3, CALY, CAMKK2, CAMTA1, CAP2, CAPNS1, CAPZB, CCDC92, CD81, CDIP1, CDIPT, CDK14, CDK5R2, CEND1, CHN1, CHRM3, CIRBP, CLASP1, CLIP3, CLPTM1, CLSTN3, CPLX1, CRIP2, CRMP1, CRTC1, CSNK1E, CSRNP3, CST3, CTXN1, CYRIA, DCLK2, DDAH1, DDB1, DGCR2, DHFR, DIRAS1, DNAJC5, DOC2A, DOCK4, DPP10, DPP6, DPP7, DTNA, DTNB, DYNLL2, EDF1, EEF1A1, EIF1AX, EIF4A2, EIF4G3, ELAVL3, ENSA, ENTPD6, ETS2, FAM107A, FAM131A, FAM219A, FAU, FBXO44, FBXW7, FGFR3, FKBP2, FKBP8, FMN2, FOXO3, FOXP1, FRMD4A, FSCN1, FTL, FXYD7, GABRB2, GALNT17, GALNT9, GAP43, GAS7, GDF1, GDI1, GFAP, GLG1, GNAS, GPC1, GPHN, GPR37L1, GSN, GUCY1B1, H3-3B, HAGH, HFM1, HLA-A, HLA-E, HMGB1, HNRNPA1, HNRNPDL, HOPX, HPCA, HPCAL1, HS6ST3, HSP90B1, HSPE1, ID2, IFITM2, IFITM3, IGFBP7, INF2, IPCEF1, ITM2C, JMJD1C, JPH4, KALRN, KBTBD11, KCNB1, KCNMB4, KIAA1191, KIF1A, LDHA, LRPAP1, LRRC4C, LRRTM4, LUC7L, LYNX1, MADD, MAGI2, MAL, MAP1LC3A, MAP4, MAPK9, MAPRE2, MAPRE3, MAZ, MEF2D, METRN, METTL26, MGST3, MICAL2, MLC1, MRPL41, MRPS21, MT-CO3, MT-CYB, MT-ND2, MT-ND3, MT-ND4, MZT2A, NAP1L3, NAPA, NAT14, NAV3, NBL1, NCALD, NDRG2, NDUFA3, NDUFA5, NF1, NFE2L1, NGEF, NKAIN2, NLRP1, NME1, NOVA1, NPAS3, NPDC1, NPTXR, NR2F1, NRN1, NRSN2, NRXN3, NSG2, NTM, NTRK2, NTRK3, NUAK1, OGDH, OSBPL1A, PACSIN1, PAK1, PAK3, PALM, PCBP1, PCDHGA1, PFDN2, PGRMC1, PHACTR3, PHYHIP, PIP4K2B, PITPNC1, PJA2, PLCB1, PLEKHA5, PLEKHB2, PLEKHM2, PNKD, PNMA8B, POLR2L, PPFIA2, PPFIA3, PPP1R1B, PPP2CA, PPP2CB, PPP2R1A, PPP2R2B, PPP3CA, PRKAR1B, PRKCA, PRRT2, PTGDS, PTK2B, PTN, PTPA, PTPRF, PTPRG, R3HDM1, RAB11A, RAB11FIP4, RAB3C, RABGAP1, RAP1GAP, RBFOX1, RBFOX2, REX1BD, RGS4, RGS7, RHEB, RNF220, RPH3A, RPL10, RPL10A, RPL14, RPL18, RPL18A, RPL24, RPL29, RPL6, RPS10-NUDT3, RPS14, RPS16, RPS18, RPS19, RPS2, RPS27, RPS3, RPS5, RPS7, RTL8C, RUSC2, S100A13, S100B, SAMD8, SCG3, SCN3B, SCOC, SEPTIN4, SEPTIN5, SERF2, SERPINE2, SEZ6L2, SGTA, SH3GLB2, SIPA1L1, SLC1A2, SLC20A2, SLC39A10, SLC6A17, SLC6A7, SLC8A2, SLC9A6, SLCO5A1, SNCB, SNCG, SORBS1, SPIN1, SPOCK2, SPPL3, SRCIN1, SRP14, STMN1, STMN3, STX1A, SUB1, SUGP2, SV2A, SYBU, SYNE1, SYNPO, TACC1, TAGLN3, TBCB, TCEA2, TCEAL2, TENM2, TERF2IP, THRB, TLN2, TMA7, TMEM132A, TMEM9, TOLLIP, TOM1L2, TPD52, TPP1, TRMT112, TSC22D4, TSPYL2, TSPYL4, TTYH1, TUBB2B, TXN, UBA1, UBE2B, UNC13A, USP11, USP22, VIM, VPS28, WASL, WBP2, WDR82, WIPF2, YPEL3, YWHAE, ZFAND5

Column: media-7.xlsx-L4_Moderate_vs_Control-Gene_name
Genes (73): ACOT7, CCNI, CCT7, CELF4, CHCHD2, CHGA, CKB, CLDN11, CMIP, COX5A, COXFA4, CSRP1, CTSD, DBI, DCTN2, DHCR24, EFHD1, ERBIN, G3BP2, GDI2, GFOD1, GLUL, GPR155, HIPK2, HLA-B, HLF, HPCAL4, HSPA5, HSPA8, IRS2, ITM2B, LAMP2, LANCL1, LZTS3, MOAP1, MT-ND6, MT1X, NAA38, NCDN, NDUFAB1, NEFM, NISCH, NPTX1, PFKP, PINK1, PLP1, PNPLA6, PTGES3, QDPR, QKI, RABAC1, RASD1, RNF130, RNF187, RPL21, RPL7, RPS29, SCD, SELENOP, SLC25A4, SLC38A2, SLC44A1, SLC4A10, SLC6A1, SPAG9, SPP1, TEF, TF, TMEM245, TSC22D3, TUBA1A, TUBA4A, YWHAH

Column: media-7.xlsx-L4_Moderate_vs_Severe-Gene_name
Genes (74): ACTR2, ATP5F1E, ATP5IF1, ATP5ME, ATP5MF, ATP5MJ, ATP5MK, ATP5PO, ATP6AP2, ATP6V1B2, BEX1, BEX3, BEX4, BSCL2, CALM2, CCK, CHGB, CKB, COPS9, COX4I1, COX5B, COX6C, COX7A1, COX7A2, COX7C, COXFA4, DYNLL1, ENC1, FKBP2, FXYD6, GADD45GIP1, GAP43, HSPA8, INA, MDH1, MIF, MOAP1, NAA38, NAP1L3, NDUFA1, NDUFA2, NDUFAB1, NDUFB1, NDUFB2, NDUFB8, NDUFC2, NDUFS3, NDUFS5, NSF, OLFM1, PCSK1N, PEBP1, PLD3, PNMA2, PNMA8A, PPIA, PRDX5, RABAC1, RPL3, RRAGA, SERINC1, SERPINI1, SLIRP, SNCG, STMN2, TM2D3, TMSB10, TMSB4X, TUBB2A, UBL5, UCHL1, UQCRH, VSNL1, YWHAH

Column: media-7.xlsx-L4_Severe_vs_Control-Gene_name
Genes (116): ADGRB3, AGBL4, AQP4, ARHGAP21, ARHGEF12, ASIC2, ATP1A2, ATXN1, BCAS1, BCAS3, CACNA1A, CACNA2D3, CADM1, CADM2, CLDN5, CNTNAP2, CSMD1, CSRP1, CTNNA2, DLG2, DPP10, DSCAM, EFHD1, ERBIN, FAM107A, FGF14, FOXP1, FRMD4A, FRMD5, GFAP, GJA1, GLUL, GPM6B, GPRC5B, HIPK2, HLA-B, HLA-E, HSP90AA1, HSPB1, IFITM2, IFITM3, IL1RAPL1, IQCJ-SCHIP1, ITPKB, JMJD1C, KAZN, KCNIP4, KIAA0930, LRP1B, LSAMP, MACF1, MACROD2, MAGI1, MAGI2, MAP4K4, MBP, MKLN1, MOBP, MT-ATP6, MT-ATP8, MT-CO1, MT-CO2, MT-CO3, MT-CYB, MT-ND1, MT-ND2, MT-ND3, MT-ND4, MT-ND4L, MT-ND5, MT-ND6, NALF1, NAV3, NCAM2, NCOA1, NDRG2, NFIA, NFIC, NKAIN2, NLGN1, NPAS3, NRG3, NRXN3, OPCML, PCDH9, PDE4D, PHACTR1, PITPNC1, PLP1, PTPRD, QDPR, QKI, RABGAP1L, RBFOX1, RERE, RIMS2, ROBO2, RORA, RPS29, RYR2, SASH1, SELENOP, SLC1A2, SLC1A3, SLC44A1, SMYD3, SNTG1, SORBS1, SPP1, SPTBN4, SRGAP3, TNRC6A, TNRC6B, VIM, WWOX, ZBTB20

Column: media-7.xlsx-L5_Control_vs_Moderate-Gene_name
Genes (460): ABAT, ABHD12, ABLIM1, ABR, ACADVL, ACAP3, ACTG1, ACTN4, ACTR1A, ADAM11, ADAP1, ADCY1, ADCY2, ADD1, ADGRB2, ADGRB3, ADGRG1, ADGRL1, AGBL4, AGT, AHCYL1, AKAP11, AKAP8L, ALDH2, ALDOC, ANKS1B, AP2M1, APC2, APLP1, APOE, ARF1, ARF3, ARF5, ARHGDIA, ARNT2, ARPC4, ARPP19, ARPP21, ASPH, ATF4, ATL1, ATN1, ATP1A3, ATP1B2, ATP2B2, ATP5IF1, ATP5MC2, ATP5MF, ATP6V0E2, ATP6V1B2, ATP6V1F, ATP6V1G2, ATP8A2, AUP1, BAIAP3, BCAS3, BEX1, BEX2, BEX5, BMPR2, BNIP3, BRWD1, BSCL2, BSG, BSN, C1orf115, C9orf78, CABP1, CACNA1A, CACNA2D1, CACNG8, CADM3, CALM2, CALM3, CAMK1D, CAMKK2, CAMTA1, CAMTA2, CAP2, CAPNS1, CAPZB, CCDC88A, CCDC92, CD81, CDIP1, CDIPT, CDK14, CDK5R1, CDK5R2, CELF2, CEND1, CHCHD10, CHL1, CHN1, CHRM3, CIRBP, CLASP1, CLIP3, CLPTM1, CLSTN1, CLSTN3, CNTNAP2, CPLX1, CRIP2, CRMP1, CRTC1, CSMD1, CSNK1E, CSRNP3, CST3, CTIF, CTNNA2, CTXN1, CYRIA, DCLK2, DDAH1, DDB1, DGCR2, DHFR, DIRAS1, DNAJC5, DOC2A, DOCK4, DPP10, DPP6, DSCAM, DTNA, DTNB, EDF1, EEF1A1, EIF1AX, EIF4A2, EIF4G3, ELAVL3, ELAVL4, ENSA, ENTPD6, ERI3, FAIM2, FAM107A, FAM131A, FAM219A, FAU, FBXO44, FBXW7, FGF12, FGFR3, FKBP2, FMN2, FOXO3, FOXP1, FRMD4A, FSCN1, FTL, FUS, FXYD7, GABRB2, GALNT17, GALNT9, GAP43, GAS7, GDF1, GDI1, GFAP, GLG1, GLUD1, GNAS, GNB5, GPC1, GPHN, GPR162, GPR37L1, GPS1, GRIN2A, GSN, GUCY1B1, GUK1, H3-3B, HAGH, HCFC1R1, HFM1, HIGD1A, HLA-A, HLA-E, HMGB1, HNRNPDL, HOPX, HPCA, HPCAL1, HS6ST3, HSP90B1, HSPA13, HSPE1, HTRA1, ID2, IFITM2, IFITM3, IGFBP7, INF2, IPCEF1, ITM2C, ITPK1, JMJD1C, JPH4, KALRN, KAZN, KBTBD11, KCNB1, KCNQ3, KIAA1191, KIF1A, LDB2, LDHA, LGALS1, LINGO1, LRP1, LRPAP1, LRRC4C, LRRC7, LRRTM4, LUC7L, LY6E, LYNX1, MADD, MAGI2, MAP1LC3A, MAP4, MAPK9, MAPRE3, MARCKSL1, MAST3, MAZ, MEF2D, METRN, METTL26, MGST3, MICAL2, MLC1, MPHOSPH8, MRPL41, MRPS21, MT-CO3, MT-CYB, MT-ND4, MTPN, MZT2A, NALF1, NAP1L3, NAPA, NAT14, NAV3, NBL1, NCALD, NDRG2, NDUFA3, NDUFA5, NF1, NFE2L1, NFIC, NGEF, NKAIN2, NLRP1, NME1, NOVA1, NPAS3, NPDC1, NPTXR, NR2F1, NRG3, NRN1, NRSN2, NRXN3, NSG2, NTM, NTRK2, NTRK3, NUAK1, OGDH, OLFM1, OSBPL1A, PACSIN1, PAK1, PAK3, PALM, PCBP1, PCDH9, PCDHGA1, PCSK1N, PDZD2, PFDN2, PGRMC1, PHYHIP, PI4KA, PIP4K2B, PITPNC1, PJA2, PKD1, PLCB1, PLEKHA5, PLEKHB2, PLEKHM2, PNKD, PNMA8B, POLR2L, PPFIA2, PPP1R1B, PPP2CA, PPP2CB, PPP2R1A, PPP2R2B, PPP3CA, PRDX1, PRKAR1B, PRKCA, PRKCE, PRRT2, PRXL2A, PTGDS, PTK2, PTK2B, PTN, PTPA, PTPRF, PTPRG, R3HDM1, RAB11A, RAB2A, RAB3C, RABGAP1, RAP1GAP, RBFOX1, RBFOX2, RBFOX3, REX1BD, RGS4, RGS7, RHEB, RPH3A, RPL10, RPL10A, RPL14, RPL18, RPL18A, RPL24, RPL29, RPL30, RPL6, RPS10-NUDT3, RPS14, RPS16, RPS18, RPS19, RPS2, RPS27, RPS3, RPS5, RPS7, RTL8C, RUSC2, S100A13, S100B, SAMD8, SCG3, SCN1B, SCN2B, SCN3B, SCOC, SCRN1, SEPTIN4, SEPTIN5, SERF2, SERPINE2, SEZ6L2, SGTA, SH3GLB2, SIPA1L1, SKP1, SLC1A2, SLC1A3, SLC20A2, SLC39A10, SLC6A17, SLC6A7, SLC8A2, SLC9A6, SLCO5A1, SNCB, SNCG, SNTG1, SORBS1, SORL1, SPIN1, SPOCK1, SPOCK2, SPPL3, SRCIN1, SREBF2, SRP14, STMN3, STOML1, STX1A, STX1B, STXBP5L, SUB1, SUGP2, SV2A, SV2B, SYBU, SYNE1, SYNPO, TACC1, TAGLN3, TAOK1, TAX1BP1, TBCB, TCEA2, TCEAL2, TCF4, TENM2, TERF2IP, THRB, TIMP3, TLN2, TMA7, TMBIM6, TMEM132A, TMEM9, TMSB4X, TNRC6B, TOLLIP, TOM1L2, TPD52, TPD52L2, TPP1, TRIM9, TRMT112, TSC22D4, TSPYL2, TSPYL4, TTYH1, TUBA1B, TUBB2B, TXN, UBA1, UBE2B, UNC13A, USP11, USP22, VIM, VSNL1, VXN, WASL, WBP2, WDR82, WIPF2, YPEL3, YWHAE, YWHAQ, ZBTB18, ZFAND5

Column: media-7.xlsx-L5_Control_vs_Severe-Gene_name
Genes (716): ABAT, ABCA3, ABHD12, ABR, ACADVL, ACSL3, ACTB, ACTG1, ACTR1A, ACTR2, ADAP1, AK5, AKAP11, ALDOC, AMPH, ANXA6, AP2M1, AP2S1, APC2, APLP1, APLP2, APMAP, APOE, APOL2, APP, ARF1, ARF3, ARF5, ARHGDIA, ARHGDIG, ARL6IP1, ARL6IP5, ARL8B, ARNT2, ARPP19, ATL1, ATP1A1, ATP1A3, ATP1B1, ATP2A2, ATP2B1, ATP2B2, ATP5F1A, ATP5F1B, ATP5F1D, ATP5F1E, ATP5IF1, ATP5MC1, ATP5MC2, ATP5MC3, ATP5ME, ATP5MF, ATP5MG, ATP5MJ, ATP5MK, ATP5PF, ATP5PO, ATP6AP1, ATP6AP2, ATP6V0B, ATP6V0E2, ATP6V1A, ATP6V1B2, ATP6V1C1, ATP6V1D, ATP6V1E1, ATP6V1F, ATP6V1G2, ATP6V1H, ATP8A1, ATXN7L3B, AURKAIP1, B4GAT1, BAG6, BAIAP3, BASP1, BBLN, BCAP31, BEX1, BEX2, BEX3, BEX4, BEX5, BLCAP, BLOC1S1, BMERB1, BNIP3, BRWD1, BSCL2, BSN, C12orf57, C1orf115, C1orf216, CA11, CABP1, CADM3, CALM1, CALM2, CALM3, CALY, CAMK2G, CAMK2N1, CAMKK2, CAP2, CAPNS1, CCDC85B, CCK, CCM2, CCT7, CCT8, CD63, CDC42, CDC50A, CDIP1, CDIPT, CDK5R1, CDK5R2, CELSR2, CEND1, CFL1, CHCHD10, CHCHD2, CHGA, CHGB, CHL1, CHN1, CHST1, CIRBP, CKB, CLCN4, CLIP3, CLPTM1, CLSTN1, CLSTN3, CLTA, CLTB, CLTC, COPRS, COPS9, COX4I1, COX5A, COX5B, COX6A1, COX6B1, COX6C, COX7A1, COX7A2, COX7B, COX7C, COX8A, COXFA4, CPLX1, CPLX2, CREG2, CRMP1, CSRNP3, CTXN1, CUTA, CX3CL1, CYC1, CYCS, CYFIP2, CYRIA, DCTN1, DCTN2, DDB1, DDX24, DGCR2, DHFR, DHX30, DIRAS1, DIRAS2, DKK3, DNAJC5, DNAJC6, DNER, DOC2A, DPP7, DSE, DSTN, DYNC1H1, DYNLL1, DYNLL2, DYNLRB1, EDF1, EEF1A1, EEF1A2, EID1, EIF1AX, EIF3K, EIF4A2, ELAVL2, ELOB, ENC1, ENO2, ENTPD6, EPB41L3, EPHB6, FAIM2, FAM131A, FAM217B, FAM219A, FAU, FBXL16, FBXO2, FBXW7, FEM1B, FHL1, FIS1, FKBP2, FKBP8, FLOT1, FRRS1L, FSCN1, FTH1, FUS, FXYD6, FXYD7, G3BP2, GABARAP, GABARAPL1, GABARAPL2, GABRA1, GABRB2, GABRD, GABRG2, GADD45GIP1, GAP43, GAPDH, GAS7, GDA, GDI1, GHITM, GLS, GNAS, GNB1, GNG3, GOT1, GOT2, GPC1, GPR162, GPRASP1, GPS1, GPS2, GPX4, GUCY1B1, GUK1, HABP4, HACD3, HAGH, HCFC1R1, HDGFL3, HIGD1A, HINT1, HK1, HNRNPDL, HNRNPK, HNRNPUL2, HOPX, HPCA, HPCAL1, HSP90AB1, HSPA8, HSPE1, HSPH1, ID2, IDS, INA, INPP5F, IPCEF1, IQSEC1, ISCU, ITFG1, ITM2B, JPH4, KBTBD11, KCTD2, KIAA0513, KIAA1191, KIF1A, KIF21A, KIF3A, KIF5A, KIF5C, KIFAP3, KIFC2, KLC1, KLHDC3, LAMTOR4, LANCL1, LDHA, LDHB, LGALS1, LGI3, LINGO1, LMO3, LMO4, LONRF2, LRPAP1, LY6E, LY6H, LYNX1, MACROH2A1, MADD, MAGED1, MAGED2, MAP1B, MAP1LC3A, MAP1LC3B, MAP2K1, MAPK1, MAPK9, MAPRE2, MAPRE3, MATR3, MAZ, MDH1, MDH2, MEF2D, METTL26, MGST3, MICOS10, MICOS13, MIF, MLF2, MLLT11, MOAP1, MORF4L1, MORF4L2, MRFAP1, MRFAP1L1, MRPL41, MRPS21, MT1X, MTCH1, MTPN, MYL12B, MYL6, MYL6B, MZT2A, MZT2B, NAA38, NACA, NAP1L1, NAP1L2, NAP1L3, NAPA, NAPB, NAT14, NCKAP1, NDFIP1, NDFIP2, NDRG3, NDRG4, NDUFA1, NDUFA11, NDUFA13, NDUFA2, NDUFA3, NDUFA5, NDUFAB1, NDUFB1, NDUFB10, NDUFB11, NDUFB2, NDUFB4, NDUFB7, NDUFB8, NDUFB9, NDUFC1, NDUFC2, NDUFS1, NDUFS2, NDUFS3, NDUFS5, NDUFS7, NDUFV1, NECAB1, NEDD8, NEFL, NEFM, NELL2, NFE2L1, NGEF, NICOL1, NLRP1, NME1, NME1-NME2, NMNAT2, NPDC1, NPTN, NPTX1, NPTXR, NRN1, NRSN2, NSF, NSG2, NUAK1, NUCKS1, NUCLEOLIN, OAT, OAZ1, OCIAD1, OLFM1, OTUB1, P4HTM, PACSIN1, PAFAH1B1, PAFAH1B2, PAK1, PARK7, PCBP1, PCDHGA1, PCMT1, PCSK1N, PDP1, PDZD4, PEBP1, PEG3, PFDN2, PFDN5, PFN2, PGK1, PGM2L1, PGRMC1, PHPT1, PHYHIP, PHYHIPL, PI4KA, PIN1, PINK1, PIP4K2B, PITHD1, PJA2, PKM, PLD3, PLEKHB2, PNKD, PNMA1, PNMA2, PNMA8A, PNMA8B, POLR2I, POLR2L, PPIA, PPP1R1B, PPP2CA, PPP2R1A, PPP3CA, PPP3CB, PRDX1, PRDX2, PRDX5, PREPL, PRKACB, PRKAR1A, PRKAR1B, PRNP, PRPF19, PSAP, PSMA7, PSMB1, PSMB4, PSMB5, PSMC3, PSMC5, PSMD3, PSMD4, PTK2B, PTMS, PTPRN2, RAB11A, RAB11B, RAB2A, RAB3C, RAB6A, RAB6B, RABAC1, RAC1, RAN, RAP1GAP, RBX1, RCAN2, REEP5, RETREG2, REX1BD, RGS4, RHEB, RIMS3, RNASEK, RNF11, RNF187, RNPS1, ROGDI, ROMO1, RPH3A, RPL10, RPL13, RPL13A, RPL14, RPL15, RPL17-C18orf32, RPL18, RPL18A, RPL19, RPL23, RPL23A, RPL24, RPL26, RPL28, RPL29, RPL3, RPL31, RPL34, RPL35, RPL35A, RPL36A, RPL37A, RPL38, RPL4, RPL5, RPL6, RPL7, RPL7A, RPL8, RPLP2, RPS10-NUDT3, RPS14, RPS15, RPS18, RPS20, RPS21, RPS23, RPS24, RPS25, RPS26, RPS28, RPS3, RPS3A, RPS4X, RPS7, RPS8, RPS9, RPSA, RRAGA, RTL8C, RTN1, RTN3, RTN4, S100A6, S100B, SAP18, SARAF, SCAND1, SCG3, SCG5, SCN1B, SCN2B, SCN3B, SCOC, SCRN1, SCYL1, SELENOH, SELENOM, SELENOW, SEPTIN3, SEPTIN5, SEPTIN7, SERF2, SERINC1, SERINC3, SERPINI1, SEZ6L2, SH3GLB2, SKP1, SLC12A5, SLC22A17, SLC25A3, SLC25A4, SLC25A6, SLC39A10, SLC6A1, SLC6A17, SLC6A7, SLC8A2, SLC9A6, SLCO5A1, SLIRP, SMAP2, SMARCA2, SNAP25, SNCA, SNCB, SNCG, SNN, SNRNP70, SNRPD2, SNRPN, SNU13, SOD1, SORL1, SPARCL1, SPCS1, SPIN1, SPINT2, SPOCK2, SPRYD3, SPTAN1, SRP14, ST8SIA3, STK25, STMN1, STMN2, STMN3, STMN4, STOML1, STUB1, STX1A, STXBP1, SUB1, SUGP2, SULT4A1, SUMO3, SV2A, SV2B, SYBU, SYN2, SYNJ1, SYNPO, SYNPR, SYP, SYT1, SYT11, SYT13, SYT4, TAGLN3, TAX1BP1, TBCB, TBR1, TCEA2, TCEAL2, TCEAL4, TERF2IP, THY1, TM2D3, TMA7, TMEM130, TMEM132A, TMEM151B, TMEM160, TMEM259, TMEM59L, TMEM9, TMSB10, TMSB4X, TMX4, TNK2, TOLLIP, TOMM20, TOMM7, TPD52, TPI1, TPM3, TRIR, TRMT112, TSPAN3, TSPAN7, TSPYL2, TSPYL4, TTC9B, TUBA1B, TUBA4A, TUBB, TUBB2A, TUBB4A, TUBB4B, TXN, UBA1, UBB, UBC, UBE2V2, UBL5, UBQLN2, UBXN6, UCHL1, UQCR10, UQCR11, UQCRB, UQCRC1, UQCRH, UQCRQ, USP11, USP22, VAPA, VDAC1, VDAC3, VPS28, VPS35, VSNL1, VXN, WASF1, WASL, WBP2, WDR47, WDR82, XRCC6, YPEL3, YWHAB, YWHAE, YWHAG, YWHAH, YWHAQ, YWHAZ, ZBTB18, ZFAND5, ZNF428

Column: media-7.xlsx-L5_Moderate_vs_Control-Gene_name
Genes (68): ACOT7, ATP5F1E, ATP6V1A, B4GAT1, CCNI, CCT7, CHCHD2, CHGA, CKB, CLDN11, COX5A, COX7A1, COXFA4, CSRP1, CTSD, DBI, DCTN2, DHCR24, EFHD1, ERBIN, G3BP2, GDI2, GFOD1, GLUL, GPR155, H2AZ2, HIPK2, HLF, HSPA8, IRS2, LAMP2, LANCL1, MOAP1, MT-ND6, NAA38, NCDN, NCOA7, NDUFA10, NDUFAB1, NISCH, NPTX1, PFKP, PLP1, PNPLA6, QDPR, QKI, RCN2, RNF130, RNF187, RPL21, RPL7, RPS29, SCD, SELENOP, SLC25A4, SLC38A2, SLC44A1, SLC4A10, SPAG9, SPP1, TEF, TF, TIMP2, TMEM245, TSC22D3, TUBA1A, YWHAH, ZNF483

Column: media-7.xlsx-L5_Moderate_vs_Severe-Gene_name
Genes (788): ABAT, ABCA3, ABHD12, ABR, ACADVL, ACOT7, ACSL3, ACTB, ACTG1, ACTN1, ACTR1A, ACTR2, ADAP1, AK5, AKAP11, ALKBH5, AMPH, ANXA6, AP2M1, AP2S1, APLP1, APLP2, APMAP, APOD, APOL2, APP, ARF1, ARF3, ARF5, ARHGDIG, ARL6IP1, ARL6IP5, ARL8B, ARNT2, ARPP19, ATCAY, ATL1, ATP1A1, ATP1A3, ATP1B1, ATP2A2, ATP2B1, ATP2B2, ATP5F1A, ATP5F1B, ATP5F1D, ATP5F1E, ATP5IF1, ATP5MC1, ATP5MC2, ATP5MC3, ATP5ME, ATP5MF, ATP5MG, ATP5MJ, ATP5MK, ATP5PF, ATP5PO, ATP6AP1, ATP6AP2, ATP6V0A1, ATP6V0B, ATP6V0E2, ATP6V1A, ATP6V1B2, ATP6V1C1, ATP6V1D, ATP6V1E1, ATP6V1F, ATP6V1G2, ATP6V1H, ATP8A1, ATP9A, ATXN10, ATXN7L3, ATXN7L3B, AURKAIP1, B4GAT1, BAG6, BAIAP3, BASP1, BBLN, BCAP31, BEX1, BEX2, BEX3, BEX4, BEX5, BLCAP, BLOC1S1, BMERB1, BNIP3, BSCL2, BSN, C12orf57, C1orf115, C1orf216, CA11, CABP1, CACYBP, CADM3, CALM1, CALM2, CALM3, CALY, CAMK2D, CAMK2G, CAMK2N1, CAMKK2, CAMKV, CAP2, CAPNS1, CCDC85B, CCK, CCM2, CCT3, CCT7, CCT8, CD47, CD63, CD99L2, CDC42, CDC50A, CDIPT, CDK5R1, CDK5R2, CELSR2, CEND1, CFL1, CHCHD10, CHCHD2, CHGA, CHGB, CHL1, CHN1, CHST1, CIRBP, CKB, CLCN4, CLIP3, CLPTM1, CLSTN1, CLSTN3, CLTA, CLTB, CLTC, CNBP, COPA, COPRS, COPS9, COX4I1, COX5A, COX5B, COX6A1, COX6B1, COX6C, COX7A1, COX7A2, COX7B, COX7C, COX8A, COXFA4, CPLX1, CPLX2, CREG2, CRMP1, CTSF, CTXN1, CUTA, CX3CL1, CYC1, CYCS, CYFIP2, CYRIB, DCTN1, DCTN2, DDB1, DDX24, DHCR24, DHX30, DIRAS1, DIRAS2, DKK3, DNAJA1, DNAJC5, DNAJC6, DNER, DNM1, DNM1L, DOC2A, DPP7, DPYSL2, DSE, DSTN, DYNC1H1, DYNLL1, DYNLL2, DYNLRB1, EDF1, EEF1A2, EEF1B2, EEF1G, EFR3A, EID1, EIF1, EIF1AX, EIF3K, EIF4A2, ELAVL2, ELOB, ENC1, ENO1, ENO2, EPB41L3, EPHA4, EPHB6, FAIM2, FAM217B, FAM219A, FAU, FBXL16, FBXO2, FEM1B, FEZ1, FHL1, FIS1, FKBP1A, FKBP2, FKBP8, FLOT1, FRRS1L, FSCN1, FTH1, FUS, FXYD6, FXYD7, G3BP2, GABARAP, GABARAPL1, GABARAPL2, GABBR1, GABRA1, GABRB2, GABRD, GABRG2, GADD45GIP1, GAP43, GAPDH, GDA, GDI1, GDI2, GHITM, GLS, GNAS, GNB1, GNG3, GOLM1, GOT1, GOT2, GPI, GPM6A, GPRASP1, GPS1, GPS2, GPX1, GPX4, GRIA2, GSTP1, GUK1, H2AZ2, HABP4, HACD3, HAGH, HCFC1R1, HDGFL3, HIGD1A, HINT1, HK1, HLF, HNRNPDL, HNRNPK, HNRNPUL2, HPCAL1, HSP90AB1, HSPA8, HSPE1, HSPH1, ID2, IDS, INA, INPP5F, IQSEC1, ISCU, ITFG1, ITM2B, KBTBD11, KCNC2, KCNJ3, KCTD2, KIAA0513, KIAA1191, KIDINS220, KIF21A, KIF3A, KIF5A, KIF5C, KIFAP3, KIFC2, KLC1, KLHDC3, LAMTOR4, LANCL1, LDHA, LDHB, LGALS1, LGI3, LINGO1, LMO3, LMO4, LONRF2, LRPAP1, LY6E, LY6H, LYNX1, MACROH2A1, MAG, MAGED1, MAGED2, MAP1A, MAP1B, MAP1LC3A, MAP1LC3B, MAP2, MAP2K1, MAP2K4, MAP7D1, MAPK1, MAPK9, MAPRE2, MAPRE3, MATR3, MAZ, MDH1, MDH2, METTL26, MGST3, MICOS10, MICOS13, MIF, MLF2, MLLT11, MOAP1, MORF4L1, MORF4L2, MRFAP1, MRFAP1L1, MRPL41, MRPS21, MT1X, MTCH1, MTPN, MYL12B, MYL6, MYL6B, MYO5A, MZT2A, MZT2B, NAA38, NACA, NAP1L1, NAP1L2, NAP1L3, NAPA, NAPB, NAT14, NCDN, NCKAP1, NCKIPSD, NCOA7, NDFIP1, NDFIP2, NDRG3, NDRG4, NDUFA1, NDUFA10, NDUFA11, NDUFA13, NDUFA2, NDUFA3, NDUFA5, NDUFAB1, NDUFB1, NDUFB10, NDUFB11, NDUFB2, NDUFB4, NDUFB7, NDUFB8, NDUFB9, NDUFC1, NDUFC2, NDUFS1, NDUFS2, NDUFS3, NDUFS5, NDUFS6, NDUFS7, NDUFV1, NECAB1, NEDD8, NEFL, NEFM, NELL2, NENF, NFE2L1, NGEF, NICOL1, NLRP1, NME1, NME1-NME2, NMNAT2, NPTN, NPTX1, NPTXR, NRN1, NRSN2, NSF, NSG2, NUAK1, NUCKS1, NUCLEOLIN, NUDC, OAT, OAZ1, OCIAD1, OLFM1, OPTN, OTUB1, P4HTM, PACSIN1, PAFAH1B1, PAFAH1B2, PAK1, PARK7, PCBP1, PCMT1, PCSK1N, PDP1, PDZD4, PEBP1, PEG3, PFDN2, PFDN5, PFKP, PFN2, PGK1, PGM2L1, PGRMC1, PHPT1, PHYHIPL, PI4KA, PIK3R1, PIN1, PINK1, PIP4K2B, PITHD1, PJA2, PKM, PLD3, PLEKHB2, PNKD, PNMA1, PNMA2, PNMA8A, PNMA8B, POLR2I, POLR2L, PPIA, PPP1CB, PPP2CA, PPP2R1A, PPP3CA, PPP3CB, PRDX2, PRDX5, PREPL, PRKACB, PRKAR1A, PRKAR1B, PRKCB, PRKCZ, PRNP, PRPF19, PSAP, PSMA7, PSMB1, PSMB4, PSMB5, PSMC3, PSMC5, PSMD3, PSMD4, PTK2B, PTMS, PTPRN2, QDPR, RAB11A, RAB11B, RAB2A, RAB3A, RAB3C, RAB6A, RAB6B, RABAC1, RAC1, RACK1, RAN, RAP1GAP, RASD1, RBX1, RCAN2, RCN2, REEP2, REEP5, RETREG2, REX1BD, RGS4, RIMS3, RNASEK, RNF11, RNF187, RNPS1, ROGDI, ROMO1, RPL10, RPL11, RPL13, RPL13A, RPL14, RPL15, RPL17-C18orf32, RPL18, RPL18A, RPL19, RPL21, RPL22, RPL23, RPL23A, RPL24, RPL26, RPL27, RPL28, RPL29, RPL3, RPL31, RPL32, RPL34, RPL35, RPL35A, RPL36, RPL36A, RPL37A, RPL38, RPL4, RPL5, RPL6, RPL7, RPL7A, RPL8, RPL9, RPLP2, RPS10, RPS10-NUDT3, RPS11, RPS12, RPS13, RPS14, RPS15, RPS17, RPS18, RPS20, RPS21, RPS23, RPS24, RPS25, RPS26, RPS27A, RPS28, RPS3, RPS3A, RPS4X, RPS6, RPS7, RPS8, RPS9, RPSA, RRAGA, RTL8C, RTN1, RTN3, RTN4, RUNDC3A, S100A6, SAP18, SARAF, SCAMP5, SCAND1, SCD, SCD5, SCG3, SCG5, SCN1B, SCN3B, SCOC, SCRN1, SCYL1, SELENOH, SELENOM, SELENOW, SEPTIN3, SEPTIN5, SEPTIN7, SEPTIN8, SERF2, SERINC1, SERINC3, SERPINI1, SESN1, SH3BGRL3, SH3GL2, SKP1, SLC12A5, SLC22A17, SLC25A3, SLC25A4, SLC25A6, SLC38A2, SLC39A10, SLC6A1, SLC6A7, SLC9A6, SLIRP, SMAP2, SMARCA2, SNAP25, SNAP91, SNCA, SNCB, SNCG, SNN, SNRNP70, SNRPD2, SNRPN, SNU13, SOD1, SOD2, SORL1, SORT1, SPARCL1, SPCS1, SPINT2, SPOCK2, SPP1, SPRYD3, SPTAN1, SRP14, ST8SIA3, STK25, STMN1, STMN2, STMN3, STMN4, STOML1, STUB1, STX1A, STXBP1, SUB1, SUGP2, SULT4A1, SUMO2, SUMO3, SUPT6H, SV2A, SV2B, SYBU, SYN2, SYNGR3, SYNJ1, SYNPR, SYP, SYT1, SYT11, SYT13, SYT4, TAGLN3, TAX1BP1, TBCB, TBR1, TCEA2, TCEAL2, TCEAL4, TCF25, TERF2IP, TF, THY1, TIMP2, TM2D3, TM9SF2, TMA7, TMEM130, TMEM132A, TMEM151B, TMEM160, TMEM259, TMEM59, TMEM59L, TMEM9, TMOD2, TMSB10, TMSB4X, TMX4, TNK2, TOLLIP, TOMM20, TOMM7, TPD52, TPI1, TPM3, TPPP, TPRG1L, TRIM37, TRIR, TRMT112, TSPAN3, TSPAN7, TSPYL2, TSPYL4, TTC9B, TUBA1A, TUBA1B, TUBA4A, TUBB, TUBB2A, TUBB4A, TUBB4B, TUFM, TXN, UBA1, UBB, UBC, UBE2V2, UBL5, UBQLN2, UBXN6, UCHL1, UQCR10, UQCR11, UQCRB, UQCRC1, UQCRH, UQCRQ, UROS, USP11, USP22, VAPA, VDAC1, VDAC3, VPS28, VPS35, VSNL1, VSTM2L, VXN, WASF1, WASL, WDR47, WDR82, XRCC6, YPEL3, YPEL5, YWHAB, YWHAE, YWHAG, YWHAH, YWHAQ, YWHAZ, ZBTB18, ZNF428, ZNF483

Column: media-7.xlsx-L5_Severe_vs_Control-Gene_name
Genes (161): ADD3, ADGRB3, ADGRL3, AGAP1, AGBL4, AQP4, ARHGAP21, ARHGEF12, ASH1L, ASIC2, ATP1A2, ATXN1, AUTS2, BCAS1, BCAS3, CACNA1A, CACNA1B, CACNA1C, CACNA2D3, CACNB2, CADM1, CADM2, CELF1, CLDN5, CLIP2, CMIP, CNTN2, CNTNAP2, CSMD1, CSRP1, CTNNA2, DIP2B, DLG1, DLG2, DLGAP2, DMD, DOCK4, DPP10, DSCAM, DST, DTNA, EFHD1, ERBIN, ERC2, FAM107A, FAM171A1, FGF14, FMN2, FMNL2, FRMD4A, FRMD5, FRMPD4, GFAP, GJA1, GLUL, GPHN, GPM6B, GPR155, GPRC5B, HIPK2, HLA-B, HLA-E, HSPB1, IFITM2, IFITM3, IGFBP7, IL1RAPL1, IQCJ-SCHIP1, ITPKB, JMJD1C, KAZN, KCNIP4, KCNQ5, KIAA0930, LAMP2, LARGE1, LRP1B, LRRC4C, LRRTM4, LSAMP, MACF1, MACROD2, MAGI1, MAGI2, MAP4K4, MBNL2, MBP, MICAL3, MKLN1, MT-ATP6, MT-ATP8, MT-CO1, MT-CO2, MT-CO3, MT-CYB, MT-ND1, MT-ND2, MT-ND3, MT-ND4, MT-ND4L, MT-ND5, MT-ND6, N4BP2L2, NALF1, NAV3, NCAM2, NCOA1, NDRG1, NDRG2, NFIA, NFIB, NFIC, NKAIN2, NLGN1, NPAS3, NRG3, NRXN3, OPCML, PCDH9, PDE4B, PDE4D, PDZD2, PHACTR1, PIP4K2A, PITPNC1, PLEC, PLEKHA5, PPP2R2B, PRUNE2, PTPRA, PTPRD, PTPRG, PTPRK, PTPRT, QKI, R3HDM1, RABGAP1L, RALYL, RBFOX1, RERE, RGS7, RIMS2, ROBO2, RORA, RPS29, RYR2, SASH1, SELENOP, SLC1A3, SLC44A1, SMYD3, SNTG1, SORBS1, SPTBN4, TBC1D5, TENM2, TNRC6A, TNRC6B, VIM, WWOX, ZBTB20

Column: media-7.xlsx-L5_Severe_vs_Moderate-Gene_name
Genes (196): ACTN4, ADCY2, ADD3, ADGRB3, ADGRG1, ADGRL3, AGAP1, AGBL4, AGT, AHCYL1, ALDH2, ANKS1B, AQP4, ARHGAP21, ARHGEF12, ASH1L, ASIC2, ATP1A2, ATXN1, AUTS2, BCAS1, BCAS3, CACNA1A, CACNA1B, CACNA1C, CACNA2D3, CACNB2, CADM1, CADM2, CAMK1D, CCDC88A, CELF1, CLDN5, CLIP2, CNTNAP2, CPEB3, CSMD1, CST3, CTNNA2, CTNND2, DIP2B, DLG2, DLGAP1, DLGAP2, DMD, DOCK4, DPP10, DSCAM, DTNA, EIF4G3, ELAVL3, ERBB4, ERBIN, ERC2, FAM107A, FAM171A1, FGF12, FGF14, FLRT2, FMN2, FMNL2, FOXP1, FRMD4A, FRMD5, FRMPD4, FTL, GDF1, GFAP, GJA1, GLUL, GPHN, GPM6B, GPRC5B, HIPK2, HLA-B, HLA-E, HSPB1, IFITM2, IFITM3, IGFBP7, IL1RAPL1, IQCJ-SCHIP1, ITPKB, JMJD1C, KAZN, KCNIP4, KCNMA1, KCNQ5, KIAA0930, LARGE1, LRIG1, LRP1B, LRRC4C, LRRC7, LRRTM4, LSAMP, MACF1, MACROD2, MAGI1, MAGI2, MAP4K4, MBP, METRN, MGLL, MICAL3, MKLN1, MLC1, MOBP, MT-ATP6, MT-ATP8, MT-CO1, MT-CO2, MT-CO3, MT-CYB, MT-ND1, MT-ND2, MT-ND3, MT-ND4, MT-ND4L, MT-ND5, MT-ND6, N4BP2L2, NALF1, NAV3, NCAM2, NCOA1, NDRG1, NDRG2, NEBL, NFIA, NFIB, NFIC, NKAIN2, NLGN1, NOVA1, NPAS3, NRG3, NRXN3, NTM, OPCML, PCDH9, PDE4B, PDE4D, PDZD2, PHACTR1, PHACTR3, PIP4K2A, PITPNC1, PLCB1, PLEC, PLEKHA5, PPP2R2B, PRUNE2, PTK2, PTPRA, PTPRD, PTPRG, PTPRT, QKI, R3HDM1, RABGAP1L, RALYL, RBFOX1, RERE, RGS7, RIMS2, ROBO2, RORA, RYR2, SASH1, SIK3, SIPA1L1, SLC1A2, SLC1A3, SLC20A2, SLC44A1, SLCO5A1, SMYD3, SNTG1, SORBS1, SPTBN4, SRCIN1, STXBP5L, TBC1D5, TCF4, TENM2, THRB, TMT1A, TNRC6A, TNRC6B, TNRC6C, TSC22D4, TUBB2B, VIM, WWOX, ZBTB20
